Paper: PMC9314667 (part 3 of 6)
Source: Rummagene, which extracts columns of genes from supplementary tables. Genes are given as human symbols even where the study used another organism, and not in the table's order.

Column: Table_2.xlsx-geneDscription-List_the_genes_mentioned_in_the_manuscript_and_their_names; Table_1.xlsx-geneDescription-List_the_genes_mentioned_in_the_manuscript_and_their_names
Caption: supported by at least two resources for subsequent analysis (35–39) ( Figure S1A , **Table S2**)  Ligand-receptor resources  Click here for additional data file
Genes (55): B2M BRAF CCL3 CCL4 CCL5 CCR7 CD274 CD38 CD3G CD44 CST7 CXCL10 CXCL13 CXCR3 EGR3 ENTPD1 FOS GZMA GZMB GZMK HAVCR2 HLA-A HLA-B IFI44L IFIT1 IFIT3 IFNG IFNGR1 IFNGR2 IL7R IRF3 JUN KLRD1 LAG3 MITF NFATC2 NKG7 NR3C1 PDCD1 PRDM1 PRF1 PTDSS1 SCARB1 SDC4 SELL SOX10 SOX11 SOX6 SOX9 STAT1 TCF7 TFAP2B TIGIT TNF VIM

Column: Table_1.xlsx-Regulons-SOX10
Caption: regulons related to tumor cell states were collected from the published research (3) ( **Table S1**)  TF regulons and functional signatures or markers for annotating tumor cells and CD8+ T cell states  Click here for additional data file
Genes (580): A2M ABCA10 ABCB5 ABCD4 ACOT7 ACP5 ACP6 ACSL3 ADAM10 ADAM23 ADCY1 ADD3 AEBP1 AIF1L AIM2 AIP ALDH1A3 ALDOA AMOTL1 ANGPTL2 ANK3 ANKH ANKRD30A ANO4 ANP32A ANXA6 AP1S2 APC ARHGAP15 ARHGAP4 ARHGEF9 ARL2 ARNT2 ARPP21 ARRB2 ART3 ASAH1 ASB9 ASRGL1 ATM ATOX1 ATP1A1 ATP5MC2 ATP5PF AVPI1 BAMBI BCAN BCOR BDH2 BEST1 BEX4 BHLHE41 BIN3 BLMH BTBD3 C10orf90 C11orf24 C15orf61 C1orf198 C1orf21 CABIN1 CADM4 CAMLG CAMTA1 CAPG CAPN3 CAT CCDC102B CCDC43 CCDC51 CCDC77 CCDC91 CD70 CD74 CD9 CD96 CDC42SE1 CDH19 CDK5R1 CELF2 CELSR2 CEP350 CHCHD6 CHD6 CHD7 CHST11 CHSY1 CITED1 CLCN5 CNN3 CNP CNPY2 COL11A1 COL19A1 COL4A2 COL9A3 COMMD3 COX17 COX6B1 COX7A2 COX7C CPA2 CPEB1 CPM CPN1 CPVL CRISPLD1 CRYAB CSGALNACT1 CSK CSKMT CSPG4 CTBP2 CTNNB1 CTNNBIP1 CTSH CUEDC2 CUTC CXXC5 CYB5R1 CYP27A1 CYTH3 CYTL1 DAAM1 DAAM2 DBP DCPS DCT DDIT4 DDT DDX1 DDX59 DHCR24 DHRS3 DIPK1C DLX5 DNAJC18 DPAGT1 DSTYK DTNB DUSP4 DUSP6 DUT DYNC1I1 EDNRB EGR1 EHBP1 EHD3 EHHADH EIF1AX EMP2 EPHA3 EPHB4 ERBB3 ERC1 ERI3 ESRP1 ETV4 FABP6 FABP7 FAM161A FAM162A FAM167B FAM53B FARP1 FBXO7 FCER1G FCGR2A FCMR FCRLA FDFT1 FEZ1 FGD4 FIP1L1 FLRT3 FMN1 FNBP1L FOS FRMD4A FRMD4B FRZB FST FTH1 FXYD3 FXYD6 FYN FZD3 GABARAPL2 GAS7 GATAD2B GFPT2 GHITM GJB1 GLDC GLMP GNAS GNG4 GNPDA1 GOSR1 GPC6 GPM6B GPNMB GPR137B GPR19 GPX3 GRIK2 GSN GSTM4 GSTO1 GTF2A2 GTSF1 GYPC H1-3 HAPLN1 HAPLN3 HDAC5 HERC1 HIVEP3 HLA-DMB HLA-DPB1 HLA-DQA2 HLA-DRA HLA-DRB1 HLA-DRB5 HMCN1 HMG20B HMGCR HMGCS1 HMOX2 HNRNPF HPS4 HPS5 HR HRK HSD17B10 HSP90AB1 HUWE1 ICA1 ID2 ID3 IFNGR2 IFT81 IFTAP IGF1R IGSF3 IGSF8 IL11RA IL12RB2 IL13RA2 IL16 IMMP2L IMPA2 INPP5F INTS3 IRF4 IRS2 ITGB8 ITPK1 ITPKB IVNS1ABP JAM3 KAT2B KBTBD3 KCNAB2 KCTD20 KIAA0040 KLF9 KLHL24 KRAS KRT14 LARGE1 LCOR LDHB LGALS3 LGMN LIMD2 LMBRD1 LMCD1 LOXL3 LOXL4 LRATD2 LRP6 LRRC28 LSAMP LY6E LYPLA2 LZTS1 LZTS2 MACO1 MAF MAGED2 MAP2K6 MAPK3 MARCKSL1 MAZ MBP MBTPS2 MC1R MCAM MCC MCF2L MDFI MDH1 MDK MEF2C MEOX2 MEST MEX3A MFGE8 MIA MID1IP1 MINDY2 MITF MLANA MLLT11 MLXIP MMP8 MMS19 MNS1 MORF4L1 MOSMO MOSPD2 MPZ MRAS MRPL43 MRPS11 MRPS6 MTAP MTFMT MXI1 MYH10 MYLIP MYO1E NAA38 NAB2 NCALD NCK2 NCKAP5 NDE1 NDN NDRG2 NDUFC1 NEDD9 NEO1 NES NFATC2 NFKB1 NFYC NGFR NHSL1 NKAP NPAS2 NR4A1 NR4A2 NRP2 NUDT4 OAF OAT OSBPL9 OTUD7B PAG1 PARD6G PCDH1 PCDHA12 PDCD4 PDE4DIP PDHA1 PEMT PEX11A PGM1 PHACTR1 PIGF PIK3R3 PIR PLEKHB1 PLEKHH2 PLEKHO2 PLP1 PMP22 POGZ POLB POLR3G POU3F2 PPFIA1 PPFIBP1 PPP4R2 PRDX1 PRELP PREX1 PRKAG1 PRKAR1A PRKAR2B PRKCZ PRKD3 PRR4 PTCH2 PTPRS PTPRZ1 PXYLP1 QDPR QPCT RAB17 RAB33A RAB38 RAB3A RAB4A RAB5B RAMP1 RASSF8 RBBP4 RBPMS2 RCAN1 RFX5 RGS10 RHOQ RLBP1 RNASEL RNF125 RNF13 RNF157 ROPN1 ROPN1B RPGR RPL26 RPS4X RPS6KA2 RPS6KA3 RPS6KA5 RRAGD RTKN RUNX3 RXRG S100A1 S100A4 S100B SASH1 SAT1 SCARB1 SCD SCFD2 SCRN1 SDC3 SDCBP SDF2L1 SDHC SEMA6A SERINC5 SERPINE2 SESN3 SGCD SGK1 SH3PXD2A SH3YL1 SHC4 SHISA4 SHROOM2 SHROOM4 SLC1A4 SLC23A2 SLC24A1 SLC25A4 SLC26A2 SLC27A1 SLC37A4 SLC43A3 SLC7A5 SLCO4A1 SLCO5A1 SNCA SNX1 SOBP SOHLH2 SORBS2 SORBS3 SORD SORT1 SOX10 SOX11 SOX2 SOX5 SOX6 SPACA9 SPARC SPATA13 SPRY2 SPRY4 SPSB1 SPTBN1 SRBD1 SREBF2 SRPX ST13 ST3GAL4 ST3GAL6 ST6GAL1 ST8SIA1 STIM2 STXBP6 SULT2B1 SUPT6H SYAP1 SYN3 SYT11 SYTL5 TAB3 TBCA TCF7L2 TESK2 TET1 TFAP2A TFAP2B TFB1M TFF2 TGFA THEM4 TIMP2 TIMP3 TINAGL1 TMC6 TMEM229B TMEM97 TMEM98 TMOD2 TMPRSS5 TMTC2 TNFRSF19 TNRC6B TP53 TPD52 TRAF5 TRAPPC4 TRIB2 TRIM2 TRIM9 TRPM3 TRPV4 TSC22D3 TSHZ2 TSPAN13 TSPAN3 TSPAN7 TTC39A TTLL1 TUBB2B TULP3 TXLNG TYR UBB UBL7 UBXN2A UGDH ULK4 USF2 USP11 USP53 USP8 USP9X UXT VCX VGF VPS11 VSNL1 WARS1 WDR72 WNK4 WWTR1 YBX1 ZC3H13 ZCCHC24 ZEB2 ZFP42 ZKSCAN1 ZMYM2 ZMYM5 ZNF22 ZNF362 ZNF503 ZNF518B ZNF704 ZNF706

Column: Table_1.xlsx-Regulons-TFAP2A
Genes (1182): ABCA5 ABCC5 ABHD6 ABL1 ABL2 ABR ACAA2 ACAN ACAP3 ACO2 ACOX1 ACSL1 ACTR3 ADA ADAM23 ADAMTS2 ADAR ADARB1 ADCY2 ADD1 ADIPOR2 ADNP2 ADRA2A ADRM1 AEBP1 AFDN AFF3 AGFG1 AGPAT2 AGPAT3 AGPAT5 AIFM3 AKAP1 AKAP13 ALDH1A2 ALG5 ANKRD12 ANKRD13D ANKRD16 ANKRD27 ANKRD44 ANKRD52 ANKS1A ANXA6 AOPEP AP1S2 AP3D1 AP3M2 APP ARFGAP1 ARHGAP21 ARHGAP4 ARHGAP5 ARID1A ARID1B ARID3A ARL10 ARL8A ARMCX3 ARMCX4 ARMH4 ARNT ARRB1 ARVCF ASAH1 ASCC1 ASPNAT ATF7 ATMIN ATP10A ATP11A ATP1A1 ATP1B3 ATP2A2 ATP5F1E ATP5MK ATP5PF ATP6AP1 ATP6V0A1 ATP6V1G1 ATP8B2 ATXN1L AUTS2 AXIN1 BACH2 BAHD1 BAIAP2 BAMBI BANP BASP1 BAZ2B BCAN BCL11A BCL2 BCOR BDH2 BEX4 BFAR BHLHE41 BICRA BIK BLTP2 BLVRB BMP2K BMPR1B BMPR2 BNC2 BNIP3L BPTF BRD1 BRD2 BRD9 BRF1 BRI3 BRI3BP BRWD1 BTBD9 BTG3 BZW2 C11orf24 C19orf12 C1orf198 C21orf91 C6orf62 CABIN1 CABLES1 CABLES2 CACNA1A CACNA1H CADPS CALM1 CALM3 CALR CAMK1D CAMKK1 CAP2 CAPRIN2 CARMIL1 CASK CBFB CBLB CBX2 CCDC120 CCDC6 CCDC88A CCND1 CCND3 CCNI CCNT2 CD276 CD2AP CD63 CD81 CD83 CDC42BPB CDH3 CDK16 CDK17 CDK2 CDK2AP2 CDK5R1 CDK8 CDKL2 CDKN1B CDKN1C CDYL CEBPD CELF2 CELSR2 CENPT CEP68 CERK CFAP410 CHCHD10 CHD1 CHD7 CHDH CHM CHN2 CHPT1 CHST3 CHST9 CIC CITED1 CLASP1 CLIP1 CLPTM1L CMTM4 CNOT6 CNP COPS4 CORO1C CPEB1 CPEB2 CPEB4 CPM CPVL CREBBP CROCC CRTAC1 CRTC3 CSGALNACT2 CSNK1G2 CTBP2 CTCF CTNNA1 CTNNB1 CTSB CTSD CTSF CTSZ CTTN CTTNBP2 CXXC5 CYB5R3 CYGB CYP7B1 DAAM2 DAB2 DAB2IP DAG1 DAZAP1 DCAF4 DCAF5 DCLK1 DCXR DDI2 DDT DDX17 DDX51 DENND10 DENND4B DEXI DGAT1 DGCR2 DGCR6 DGCR8 DGKE DHRS11 DICER1 DIDO1 DIP2A DIP2B DIP2C DIPK1A DLGAP4 DLX6 DMD DMXL2 DNAI3 DNAJB14 DNAJC3 DNMT3A DOCK7 DOK3 DPYSL5 DRAM2 DSTYK DUSP16 DUSP18 DUSP2 DUSP4 DVL3 DYNC1H1 DYNC1LI2 DYNLL2 DYRK1A DYRK2 E2F3 EBAG9 EDEM3 EEA1 EEF1D EEIG1 EFHD1 EFNB1 EGR1 EHMT2 EIF2AK1 EIF4EBP2 EIF4ENIF1 EIF4G2 EIF5A2 ELMO2 ELMO3 ELMOD2 ELOB ELOVL5 ELP3 EML4 EN2 ENTPD6 ENTREP1 EPB41 EPB41L2 EPB41L3 EPB41L5 EPHA4 EPS15 ERG28 ERI3 ERICH1 ESCO1 ESS2 ETS1 ETV5 EVI5 EXD2 EXTL3 FAAP100 FAAP20 FAM124A FAM13B FAM161A FAM168B FAM193B FAM20A FAM53B FAM76A FARP1 FARP2 FBH1 FBLN1 FBRSL1 FBXO11 FBXO33 FBXO44 FBXW4 FDFT1 FDXR FEM1B FGD1 FGF9 FGFR1 FHIP2A FHIP2B FKBP14 FKBP5 FLII FMN1 FMR1 FNBP1 FNBP1L FNIP2 FOS FOXF2 FOXJ2 FOXJ3 FOXO1 FOXO3 FOXRED2 FTH1 FUNDC2 FYN FZD3 G3BP2 GAB1 GAB2 GALM GAN GATAD2A GCNT2 GDPD5 GFOD1 GFPT1 GGA1 GGA2 GGH GGNBP2 GINS1 GIPC1 GLUL GLYR1 GMEB1 GNA13 GNAI1 GNAL GNAS GNB4 GNG5 GNPTAB GORASP1 GPAM GPI GPR161 GPR180 GPR19 GPRIN3 GPX4 GRB2 GREB1 GRINA GRK2 GRK3 GRN GSTM2 GTF2E2 GXYLT1 GYG1 GZF1 HABP4 HACD1 HAUS3 HDAC10 HDAC4 HDAC6 HDIP1 HDLBP HECTD1 HELZ HES6 HEXIM1 HEY1 HEY2 HIC2 HIP1R HK2 HLX HMG20A HMGN1 HMGXB4 HMOX1 HNRNPAB HOOK3 HOXC9 HP1BP3 HS6ST1 HSPA2 HTRA3 HYCC1 HYCC2 HYOU1 ICE1 ID2 ID3 ID4 IDH1 IDH2 IFFO2 IGSF3 IL17D IL6R ILRUN INPP4A INPP4B INPPL1 IQGAP2 IRF4 IRX6 ISM1 ITPK1 ITPKB ITSN1 IVNS1ABP JARID2 JAZF1 JOSD1 KANK1 KCNAB2 KCNIP2 KCNN2 KCNS3 KCTD15 KCTD20 KDM1B KDM2A KDM3A KDM4B KIAA2013 KIDINS220 KIF13A KIF1A KIF26B KIF3B KIFC3 KIT KLF13 KLF16 KLF3 KLF6 KLHDC3 KLHL15 KLHL22 KLHL24 KLHL29 KMT5B KPNA5 KRAS KREMEN1 L3MBTL4 LARGE1 LARP4 LATS2 LCOR LDB1 LDLRAD3 LDLRAP1 LEF1 LEMD3 LEPROTL1 LGI3 LHFPL2 LHX6 LHX8 LIG3 LIMD1 LIMD2 LINGO1 LIPA LITAF LMF1 LMO4 LNX2 LONP2 LONRF1 LPGAT1 LPIN1 LPP LRCH1 LRFN4 LRP3 LRRC14 LRRC37A3 LRRC4 LRRC45 LSM14B LUZP1 LYRM2 LYST MACO1 MAF MAFF MAFG MAL MAMLD1 MANBA MAP1LC3B MAP1LC3B2 MAP2K2 MAP2K5 MAP3K1 MAP4K3 MAP7D1 MAP7D2 MAPK1 MAPK3 MAPK4 MAPK6 MAPT MARCKS MARCKSL1 MARVELD1 MAST1 MBD5 MBLAC2 MBNL3 MBP MCF2L MCOLN1 MCOLN2 MCOLN3 MDGA2 MDM2 MEAF6 MECP2 MED13 MED14 MED4 MEF2C MEF2D MEGF9 MEMO1 METTL9 MEX3C MEX3D MFHAS1 MFN1 MFSD11 MGA MGAT1 MGAT2 MGAT4A MGRN1 MIB1 MICAL1 MID1 MID2 MIDN MINDY2 MITF MLH3 MLXIP MMAA MMP15 MNT MOB2 MORC2 MORF4L1 MOSPD1 MPPE1 MPPED2 MPZL1 MRAS MRNIP MRPS15 MRPS18A MSI2 MT1F MTDH MTF1 MTHFD2L MTMR4 MTRFR MTUS1 MXD4 MXI1 MYC MYCBP2 MYH9 MYLIP MYO10 MYO5A MYO9A NAA25 NAGLU NANS NAP1L4 NARF NAV2 NBL1 NCAM1 NCK2 NCKAP1 NCOA4 NECTIN1 NEK3 NFATC3 NFKBIE NHSL3 NICOL1 NINL NLGN1 NLN NOL3 NOL4L NOPCHAP1 NPC2 NPEPL1 NPHP4 NPTN NR0B1 NR4A1 NR4A3 NRBF2 NRN1 NRP2 NSD3 NSF NT5DC2 NTAN1 NUDT14 NUDT3 NUDT4 NUFIP2 NUP153 OAT OAZ1 OAZ2 OCA2 OGFR OLFM1 ONECUT2 OPN3 OS9 OSBPL1A OSBPL2 OSBPL5 OSBPL8 OSBPL9 OSGIN1 OTUD1 OTUD3 OTUD7B OTX1 P4HB PACS2 PACSIN2 PAG1 PALB2 PANX1 PARD6G PARG PARN PARP6 PATL1 PATZ1 PAX3 PBX2 PC PCDH7 PCDHB4 PCGF5 PCIF1 PCMTD2 PCSK2 PDE10A PDE3B PDE4B PDE4DIP PDE6D PDIA5 PDLIM3 PDS5A PDZRN3 PEDS1 PELI2 PEPD PER3 PFKFB2 PGAP6 PGM2L1 PHACTR4 PHF20 PHYH PI4KA PIGF PIK3CD PIK3R1 PIP4K2A PIP4K2B PIP4P2 PIP5K1C PITPNM1 PITX2 PKNOX2 PLA2G15 PLEKHA1 PLEKHA5 PLEKHA8 PLEKHF2 PLEKHG1 PLEKHH1 PLEKHM2 PLK3 PLS3 PLXNA1 PLXNA2 PLXNC1 PMEPA1 PNKD PNPLA3 POGK POLB POLR3A POPDC1 POR POU3F1 POU4F1 PPA1 PPARD PPARGC1B PPDPF PPFIA1 PPIL2 PPM1A PPM1L PPP1CA PPP1CB PPP1R2 PPP1R3B PPP1R3E PPP1R7 PPP3R1 PPP4R3A PPP6R3 PRDM2 PRDX1 PREB PRKAR1A PRKCE PRKD3 PRKRA PRP4K PRPF40A PRPF6 PRR5 PRR5L PRRX2 PRTG PSAP PSD3 PSKH1 PSMA7 PTEN PTMA PTP4A1 PTP4A2 PTPN21 PTPRM PTPRU PWWP2B QDPR QPRT RAB11FIP1 RAB11FIP3 RAB11FIP4 RAB15 RAB27A RAB2A RAB31 RAB32 RAB35 RAB3A RAB40B RAB5B RAB9A RAB9B RABGAP1L RALYL RAP1GAP RAP2B RASAL2 RASGEF1A RASGRF1 RASSF3 RASSF8 RBBP6 RBM11 RBM14 RBM38 RBM4B RBMS1 RBPMS RBPMS2 RBX1 RDH13 RDX REPS2 RERE RETREG1 RETREG2 REV3L RGS10 RGS2 RHOB RHOBTB1 RHOQ RHOT1 RICTOR RIMKLB RIMS3 RLF RND2 RNF11 RNF111 RNF115 RNF130 RNF144B RNF146 RNF170 RNF19A RNF2 RNFT1 ROCK1 RORA RORB RP9 RPP40 RPS6KA2 RPS6KA5 RPS6KB2 RRAGC RRAGD RRBP1 RREB1 RRP1B RSU1 RTN4R RTTN RUFY3 RUNX3 SAMD4B SAMD5 SARAF SBF1 SCARF2 SCD SCPEP1 SCRIB SCUBE3 SDC3 SEC16A SEC63 SEMA5A SEMA6A SEMA6D SERINC5 SESN3 SETBP1 SGK1 SH3BP4 SH3GLB1 SH3PXD2B SH3YL1 SHB SHCBP1 SHOC2 SIAH1 SIK3 SIM2 SIN3B SIRAL2 SIRPA SIRT5 SKIL SLC11A2 SLC12A4 SLC12A5 SLC12A7 SLC16A6 SLC17A5 SLC1A4 SLC22A23 SLC23A2 SLC25A16 SLC25A23 SLC25A25 SLC26A11 SLC29A1 SLC30A1 SLC35B3 SLC35F5 SLC39A10 SLC39A6 SLC3A2 SLC5A6 SLC6A8 SLC7A2 SLC7A6 SLK SLX4 SMAD4 SMAD9 SMARCB1 SMARCD1 SMCHD1 SMPD1 SNCA SNN SNRK SNX18 SNX3 SNX30 SOCS6 SOD1 SOD2 SORBS1 SORT1 SOS1 SOS2 SOX13 SOX4 SOX8 SPAG9 SPART SPECC1 SPEN SPG21 SPIRE1 SPNS1 SPPL3 SPSB1 SPTAN1 SPTBN1 SPTBN2 SQSTM1 SRRM1 SRSF2 SRSF4 SS18L1 SSPN SSR1 ST3GAL4 ST3GAL5 ST3GAL6 ST6GALNAC1 ST6GALNAC3 ST7 STAG2 STARD7 STIM1 STRADB STX11 STX12 STX3 STXBP1 STXBP6 SVBP SYNE2 SYNGR1 SYNM SYP SYTL2 TAB3 TACC1 TAF11 TAF3 TAOK3 TBC1D14 TBC1D16 TBC1D24 TBX2 TCF3 TCF7 TCF7L1 TDRD7 TEAD1 TET1 TEX2 TFAP2A TFCP2L1 TFEB TFRC TGFBRAP1 THAP11 THAP7 THBS2 THRA THSD7A TIMP2 TLE1 TLE3 TLE6 TM7SF3 TMCC2 TMED2 TMEM129 TMEM131L TMEM150A TMEM219 TMEM229B TMEM250 TMEM268 TMEM50B TMEM51 TMEM63B TMEM98 TMOD2 TNFAIP3 TNPO1 TNRC6B TOB1 TOP2B TP53I11 TP53INP1 TPCN2 TPD52 TPI1 TPM3 TPPP TPRG1L TPST2 TRAF5 TRAPPC10 TRAPPC2L TRAPPC8 TRIB1 TRIB2 TRIM26 TRIM3 TRIM63 TRIO TRIT1 TSC22D4 TSHZ1 TSPAN12 TSPAN14 TSPAN7 TSPO TTC3 TTL TTLL1 TTYH2 TTYH3 TUBA1A TUBB2A TUG1 TULP3 TXNDC16 TYRO3 UAP1L1 UBE2B UBE2D1 UBE2D2 UBE2J1 UBE2O UBE2QL1 UBE4B UBL3 UBXN11 UCHL1 UCK1 UGDH UNC13B UNC50 UNC5B USF2 USP14 USP27X USP32 USP36 USP44 USP48 USP9X VAMP2 VANGL2 VAT1 VAV3 VDAC1 VEGFB VLDLR VPS26C VWA1 WDFY3 WDR26 WFS1 WHRN WIPI1 WNK2 WNT4 WRN WSB2 XBP1 XPOT YBX1 YTHDF1 YTHDF2 YWHAZ ZBED4 ZBTB1 ZBTB10 ZBTB34 ZBTB4 ZC3H12C ZC3H7B ZC3HAV1 ZCCHC14 ZCCHC2 ZCWPW1 ZDHHC16 ZDHHC18 ZEB2 ZFAND3 ZFAND5 ZFHX3 ZFP1 ZFP36L2 ZFTRAF1 ZFYVE9 ZMAT3 ZMYM4 ZNF195 ZNF24 ZNF280B ZNF281 ZNF326 ZNF358 ZNF362 ZNF397 ZNF503 ZNF512B ZNF532 ZNF629 ZNF641 ZNF644 ZNF664 ZNF703 ZNF704 ZNF706 ZNF827 ZNRF2 ZNRF3

Column: Table_1.xlsx-Regulons-MITF
Genes (1769): A2M ABCA5 ABCB5 ABCC2 ABCC5 ABCD1 ABHD2 ABI1 ABR ACAA2 ACAP2 ACBD5 ACBD6 ACO2 ACOT7 ACOX1 ACP5 ACSL1 ACSL3 ACTG2 ADAM10 ADAM23 ADAMTS2 ADARB1 ADCY1 ADCY2 ADD3 ADGRG6 ADIPOR1 ADIPOR2 ADISSP ADRA2A ADRM1 AEN AFDN AFF3 AFG3L2 AGAP3 AGPAT2 AHCY AHCYL1 AIFM1 AIFM2 AIFM3 AIP AK2 AKAP13 AKAP19 AKAP7 ALAS1 ALDH18A1 ALDH1A1 ALDH1A2 ALDH2 ALDOA ALG1 ALG12 ALG3 ALG8 ALX1 AMDHD2 AMMECR1 ANKHD1 ANKRD27 ANKRD30B ANKRD36 ANKRD39 ANKRD44 ANKRD6 ANKRD7 ANKS1A ANO5 ANP32A ANXA4 ANXA5 ANXA6 AP1S2 AP1S3 AP3D1 AP3M1 AP3M2 APBB1 APCDD1 APH1B APLP2 APOC1 APOD APOE APOLD1 APOO ARFGAP1 ARFGAP3 ARFGEF2 ARHGAP15 ARHGAP32 ARHGAP5 ARID5B ARL10 ARL5A ARMC9 ARMCX1 ARMCX3 ARMCX6 ARPP19 ARRB1 ARSG ARSI ASAH1 ASB4 ASCC1 ASPNAT ASRGL1 ATG14 ATM ATMIN ATOH8 ATOX1 ATP10A ATP10B ATP11A ATP13A2 ATP1A1 ATP5F1C ATP5F1E ATP5MC1 ATP5MC3 ATP5MF ATP5MJ ATP5MK ATP5PF ATP5PO ATP6AP1 ATP6AP2 ATP6V0A1 ATP6V0B ATP6V0D1 ATP6V0E1 ATP6V0E2 ATP6V1A ATP6V1B2 ATP6V1C1 ATP6V1D ATP6V1E1 ATP6V1E2 ATP6V1F ATP6V1G1 ATP6V1H ATP7A ATP8B2 AVPI1 AXIN2 B3GAT1 B3GNT2 B4GALT4 B4GALT5 BAAT BACE2 BAIAP2 BAIAP2L2 BAK1 BAMBI BATF BAZ2B BCAN BCAS3 BCHE BCL11A BCL2 BCL2A1 BCL2L13 BCOR BDH1 BDH2 BECN1 BEST1 BFAR BHLHE41 BIK BIN3 BIRC7 BLM BLMH BMP2K BMPR2 BNIP2 BOLA1 BPGM BPHL BPTF BRD2 BRI3 BTBD10 BTG3 BTN2A2 BTN3A2 BZW2 C10orf90 C11orf96 C12orf76 C14orf132 C19orf12 C1orf198 C1orf21 C1orf216 C20orf96 C21orf91 C2orf76 CA14 CA8 CABLES1 CACNA1H CALM3 CALU CAMK1D CAMTA1 CANX CAPG CAPN3 CARD14 CARMIL1 CBLB CCAR1 CCDC3 CCDC43 CCDC91 CCL18 CCL28 CCNB1IP1 CCND1 CCPG1 CCT3 CD164 CD276 CD320 CD63 CD81 CD9 CDC16 CDC42 CDC42SE1 CDC45 CDH1 CDH19 CDH3 CDK1 CDK2 CDK2AP2 CDK5R1 CDKL2 CDKN1C CDYL CEACAM1 CEBPZ CECR2 CELF2 CELSR1 CELSR2 CEP15 CEP162 CEP68 CERK CERT1 CES1 CGGBP1 CHAC1 CHCHD1 CHCHD10 CHCHD2 CHCHD3 CHCHD6 CHD1 CHD7 CHKA CHL1 CHM CHMP1B CHMP2B CHN2 CHPT1 CHST11 CHST9 CIAO2A CIART CIB2 CILK1 CISD1 CITED1 CLCN3 CLCN5 CLCN6 CLCN7 CLDN14 CLN6 CLN8 CLPTM1L CLPX CMAS CMTM4 CNDP2 CNNM3 CNP CNPY3 CNTN1 COL11A1 COL14A1 COL4A1 COL9A3 COLEC11 COMMD3 COMMD9 COMT CORO1B COX17 COX5A COX5B COX6A1 COX6B1 COX6C COX7A2 COX7A2L COX7B COX7C COXFA4 CPA2 CPB2 CPEB1 CPEB4 CPM CPN1 CPNE1 CPPED1 CPSF2 CPVL CRELD1 CRELD2 CREM CROCC CRTC3 CRYAB CRYL1 CSGALNACT1 CSTB CTAG2 CTBP2 CTCF CTNNA2 CTNNB1 CTNS CTSA CTSB CTSD CTSF CTSH CTSZ CTTN CUEDC2 CUL2 CUX1 CXXC5 CYB5A CYB5R4 CYCS CYGB CYP27A1 CYP2U1 CYP51A1 CYRIB CYTH3 CYTL1 DAAM1 DAAM2 DAB2 DAD1 DAPK1 DBI DBNDD1 DCAF11 DCLRE1C DCPH1 DCT DCTPP1 DCXR DDI2 DDIT3 DDT DDX10 DDX25 DDX28 DDX59 DECR1 DEF6 DENND10 DENND2D DERA DEXI DGCR6 DGCR6L DGCR8 DGKI DHCR24 DHCR7 DHRS7 DHTKD1 DHX33 DICER1 DIDO1 DIP2B DIP2C DIPK1A DIPK1B DIPK1C DLGAP1 DLX5 DMKN DMXL1 DMXL2 DNAAF9 DNAI3 DNAJA4 DNAJB11 DNAJB12 DNAJB14 DNAJC1 DNAJC12 DNAJC15 DNAJC3 DNAJC8 DNAL4 DNASE2 DNASE2B DNMT3A DOCK7 DOK5 DPP3 DPP4 DPP7 DPP8 DPY30 DRAM2 DRG1 DSTYK DTNBP1 DUSP10 DUSP3 DUSP4 DVL2 DYM DYNC1I1 DYNC1I2 DYNC1LI2 DYNLL1 DYNLT2B ECE2 EDNRB EEIG1 EFHD1 EGLN1 EGR1 EI24 EIF1AX EIF3A EIF4EBP2 EIF5A2 EIF5B ELF1 ELMOD2 EMILIN2 EML4 EN2 ENO2 ENOX1 ENTPD1 ENTPD6 EPB41 EPB41L3 EPB41L5 EPC1 EPHA4 EPHA5 EPHX1 ERBB3 ERC1 ERG28 ERI3 ERICH1 ERP29 ESCO1 ESR2 ESRP1 ESS2 ETFA ETNK1 ETV5 EVI5 EWSR1 EXOC3 EXOC5 FABP3 FABP5 FADD FAH FAHD1 FAHD2A FAHD2B FAM124A FAM161A FAM167B FAM174B FAM174C FAM177A1 FAM178B FAM180B FAM53B FAM81A FAM89A FAM8A1 FAR2 FARP1 FARP2 FASTK FASTKD1 FASTKD4 FBH1 FBLN1 FBXO11 FBXO16 FBXO25 FBXO32 FBXO7 FCER1G FCMR FDFT1 FDPS FDX1 FDXR FEM1B FEZ1 FGD1 FGD4 FHIT FIG4 FIP1L1 FKBP11 FKBP1A FLOT1 FMN1 FMN2 FMR1 FN3K FNBP1L FNIP2 FNTB FOS FOXN2 FOXRED2 FRMD4B FSTL5 FTH1 FXYD3 FXYD6 FYN FZD3 G3BP1 G3BP2 GAB1 GAB2 GALM GALNT3 GALNTL6 GAPDH GAPDHS GAS2L3 GAS7 GBA1 GBF1 GCAT GDF15 GDI2 GET1 GFOD1 GFPT1 GGA1 GGA2 GGCT GHDC GHITM GIPC3 GIT1 GJB1 GK GLA GLMP GLOD4 GLRX2 GLUL GM2A GMPR GNA13 GNAI1 GNAL GNAS GNB4 GNG11 GNG7 GNL1 GNL3L GNPDA1 GNPTAB GNPTG GOLGA7B GPAM GPAT4 GPD2 GPM6A GPM6B GPNMB GPR137B GPR143 GPR161 GPR180 GPR19 GPRC5B GRAMD4 GRB10 GREB1 GRK3 GRN GRSF1 GRTP1 GSN GSR GSTM4 GSTO1 GTF3A GTF3C1 GUF1 GUSB GYG2 GYPC GZF1 H2AJ H2AZ1 HACD1 HACD3 HADH HADHA HADHB HAUS1 HBS1L HDAC4 HDDC2 HEATR5A HEBP1 HELZ HERC5 HERPUD1 HES6 HEXA HEY1 HHAT HIBCH HIC2 HIF1A HIGD2A HK1 HK2 HMCN1 HMG20A HMG20B HMGB1 HMGB3 HMGCR HMGCS1 HMGN3 HMGN5 HMGXB4 HMOX1 HMOX2 HNRNPA2B1 HNRNPF HNRNPH3 HOXC5 HPGD HPS1 HPS4 HPS5 HRH2 HRK HS1BP3 HS2ST1 HSD17B10 HSD17B11 HSD17B14 HSP90AB1 HSP90B1 HSPA12A HSPA2 HSPA4 HSPA8 HSPA9 HSPBAP1 HSPE1 HTN1 HTRA3 HYAL2 ID2 ID3 ID4 IDH1 IDH3A IFNGR1 IFNGR2 IFT27 IFT81 IFTAP IGF1 IGF2R IGFBP2 IGHMBP2 IGSF11 IGSF3 IGSF8 IL12RB2 IL16 IL17RA IL1RAP IL6R ILRUN IMMP2L IMP3 IMPA2 INPP4B INTS3 INTS9 IPO13 IQCE IQCK IQGAP1 IRF4 IRX6 ISG20 ISM1 ISYNA1 ITGA7 ITGAE ITGB1BP1 ITGB7 ITIH5 ITPK1 ITPKB ITPR2 IVNS1ABP JAKMIP2 JARID2 JAZF1 JOSD1 KANK1 KAT2B KCNAB2 KCNIP2 KCNN2 KCTD20 KCTD7 KDELR3 KDM2A KGD4 KIF16B KIF1A KIF3A KIFC3 KIN KIT KLF13 KLF6 KLHL22 KLHL24 KLHL7 KMT5B KRAS KREMEN1 KRT27 KRTAP19-1 KYAT3 L3MBTL2 LAMA1 LAMP1 LAMP2 LAPTM4A LAPTM4B LARGE1 LBH LCMT1 LCOR LCP2 LDAF1 LDB1 LDHB LDLRAD3 LDLRAP1 LEF1 LGALS3 LGMN LHX6 LIG3 LIMD2 LIMK2 LINGO1 LINS1 LIPA LITAF LMBRD1 LMBRD2 LMF1 LMF2 LONP2 LONRF1 LPCAT1 LRCH3 LRGUK LRMDA LRP12 LRPAP1 LRPPRC LRRC23 LRRC28 LRRC39 LSAMP LSS LTAP1 LTO1 LUM LYPD1 LYPLAL1 LYRM2 LYST LZTR1 LZTS1 M6PR MACIR MACO1 MAD1L1 MAD2L1BP MAF MAFF MAGEB2 MAGED2 MAN1C1 MAP1LC3B MAP3K1 MAP3K11 MAP3K8 MAP4K3 MAP7D2 MAPDA MAPK1 MAPK3 MAPK4 MAPK6 MAPRE1 MAPT MARCKS MARCKSL1 MARS2 MAST1 MASTL MBP MC1R MCAM MCC MCF2 MCF2L MCOLN2 MCOLN3 MCRIP2 MDH1 MECP2 MED24 MEF2C MEGF9 MELTF MERTK MESD MEST METTL9 MFGE8 MGA MGAT4A MGST3 MICA MICAL1 MIF MINDY2 MINDY3 MIPEP MITF MIX23 MKNK1 MLANA MLLT10 MLST8 MLXIP MMGT1 MMP14 MMP15 MMP17 MNS1 MOAP1 MOCS1 MORC3 MORF4L1 MORN2 MOSPD1 MOSPD3 MOXD1 MPHOSPH8 MPPED2 MPZ MRAS MRPL40 MRPL44 MRPL46 MRPL48 MRPL52 MRPS11 MRPS15 MRPS16 MRPS18A MRPS18B MRPS28 MRPS5 MRPS6 MRPS9 MRS2 MSC MSI2 MSRB2 MTDH MTFMT MTFP1 MTIF2 MTIF3 MTMR4 MTPAP MTRES1 MTUS1 MTX2 MVD MXI1 MYC MYH10 MYLIP MYO10 MYO1D MYO5A MYO9B NAB2 NAGA NAGK NAMPT NANS NAP1L5 NAPG NARF NARS2 NAV2 NBL1 NBPF1 NCALD NCK2 NCOA4 NDE1 NDEL1 NDUFA1 NDUFA9 NDUFAB1 NDUFAF4 NDUFB1 NDUFB10 NDUFB2 NDUFB4 NDUFB5 NDUFC1 NDUFC2 NDUFS5 NDUFS7 NDUFV1 NDUFV2 NDUFV3 NEDD9 NEK3 NEO1 NEU1 NFATC2 NFE2L2 NHERF1 NHLRC3 NHSL1 NIN NIPA2 NIT2 NKAIN1 NKAP NLGN1 NLN NMNAT1 NOAZFP NOL7 NOP10 NOPCHAP1 NOX4 NPC2 NPL NPM3 NR4A1 NR4A3 NRBF2 NRP2 NSUN5 NT5DC1 NTAN1 NUDT14 NUDT3 NUDT4 NUDT9 NUFIP2 NUP155 NUP210 NUP50 NUP93 OAT OCA2 OLFM1 ONECUT2 OPA1 ORC6 OSBPL1A OSBPL2 OSBPL8 OSBPL9 OSGEP OSGIN1 OSTC OSTM1 OTUD7B OXNAD1 P2RX4 P2RX7 PAAF1 PACC1 PACSIN2 PAEP PAG1 PALB2 PARL PARP1 PARVB PAX3 PBK PBRM1 PC PCDH7 PCF11 PCGF5 PCMT1 PDCD10 PDCD6 PDE10A PDE3A PDE4D PDE4DIP PDHA1 PDIA3 PDIA5 PDIA6 PDK3 PDK4 PDRG1 PDXDC1 PDZRN3 PEBP1 PECR PELI2 PELP1 PEPD PER1 PER3 PES1 PFDN4 PFKFB2 PFKFB4 PGAP6 PGBD1 PGBD5 PGM1 PHACTR1 PHB1 PHETA2 PHF20 PHLDA3 PHTF2 PHYH PI4K2A PI4KA PIGH PIGP PIK3CB PIK3CD PIK3R1 PIK3R3 PIM3 PINX1 PIP4K2A PIP4P2 PIR PITRM1 PJA1 PKMYT1 PKNOX2 PLA1A PLA2G15 PLA2G4A PLAAT3 PLD1 PLEKHA4 PLEKHA5 PLEKHB2 PLEKHG1 PLEKHG4 PLEKHH1 PLEKHH2 PLEKHO2 PLOD3 PLP1 PLS3 PLSCR1 PLTP PLXNA1 PLXNC1 PMEPA1 PMP2 PMP22 PNKD PNPLA3 PNPLA4 POGK POLA1 POLB POLR1A POP1 POPDC3 POR POU3F1 PPA1 PPARA PPARD PPARGC1A PPARGC1B PPCS PPFIA1 PPFIBP2 PPIA PPIB PPIF PPIG PPIL2 PPIP5K2 PPM1A PPME1 PPP1R14C PPP2R3C PPP4R2 PPP6R3 PPT1 PPT2 PRDM15 PRDX4 PREP PREPL PREX1 PRKAR1A PRKD3 PRMT2IP PROM1 PROS1 PRP4K PRPF18 PRR5 PRTG PRUNE2 PSAP PSEN2 PSKH1 PSMA7 PSMB10 PSMB4 PSMB5 PSPH PSTK PSTPIP2 PTCD3 PTCRA PTEN PTER PTGFRN PTGR3 PTP4A1 PTPN9 PTPRS PTPRU PTPRZ1 PTRH1 PTTG1IP PUDP PWP1 PYCARD QDPR QPCT QPRT RAB11FIP4 RAB17 RAB18 RAB1A RAB27A RAB29 RAB31 RAB32 RAB33A RAB38 RAB3A RAB3C RAB5B RAB5C RAB6A RAB6B RAB7A RAB8B RAB9A RABAC1 RAC3 RAD51C RAD9A RALYL RANBP10 RANBP2 RANGRF RAP1GAP RAP2B RASEF RASGEF1A RASGRF1 RASGRP3 RASIP1 RASSF3 RBBP4 RBBP6 RBM17 RBM19 RBM28 RBM4 RBM4B RBMX2 RBX1 RCCD1 RCE1 RCHY1 RDH11 RDX RENBP REPS1 RETREG1 RETREG2 REV1 REV3L RFLNB RGS1 RGS10 RGS12 RGS14 RGS19 RGS20 RHOQ RICTOR RIMKLB RIMOC1 RIPK4 RIT1 RLBP1 RMND1 RMP64 RNASEK RNF113A RNF125 RNF13 RNF130 RNF14 RNF144A RNF144B RNF185 RNF19A RNF19B RNF8 RNLS RNMT ROBO2 ROPN1 ROPN1B RPAP2 RPL39L RPLP1 RPP25 RPS12 RPS19BP1 RPS27 RPS27L RPS29 RPS6KA2 RPS6KA5 RPS6KB2 RPS6KC1 RRAGC RRAGD RRBP1 RREB1 RRP1 RRP1B RSRP1 RSU1 RTN4IP1 RTN4R RTP4 RTTN RUFY3 RUNX3 RWDD1 RXRG S100A1 SAMD5 SAMM50 SAR1A SARAF SASH1 SAT1 SCAMP2 SCAPER SCARB1 SCD SCIN SCML4 SCO2 SCPEP1 SCRN1 SDC3 SDCBP SDF2 SDF2L1 SDHC SEC11C SEC61B SEC63 SELENOW SEMA4C SEMA5A SEMA6A SEMA6D SEPHS1 SERF2 SERINC5 SERPINF1 SERPINI1 SESN3 SETDB2 SEZ6L2 SF3B1 SFI1 SGCD SGK1 SGK3 SGPL1 SH3BGRL SH3BP5 SH3TC1 SH3YL1 SHC4 SHCBP1 SHE SHISA4 SHTN1 SIAH1 SIPA1L2 SIRAL2 SIRPA SKIC8 SLAMF7 SLC11A2 SLC12A2 SLC12A7 SLC12A9 SLC16A10 SLC16A6 SLC17A5 SLC19A2 SLC1A4 SLC22A23 SLC23A2 SLC24A5 SLC25A13 SLC25A16 SLC25A17 SLC25A23 SLC25A25 SLC25A33 SLC25A36 SLC25A39 SLC25A4 SLC25A5 SLC26A11 SLC26A4 SLC27A3 SLC27A5 SLC29A1 SLC2A11 SLC2A8 SLC30A10 SLC31A1 SLC35A4 SLC35B1 SLC35B3 SLC35B4 SLC35F5 SLC37A1 SLC38A7 SLC38A8 SLC39A10 SLC39A11 SLC39A6 SLC3A2 SLC45A2 SLC49A4 SLC5A6 SLC67A1 SLC6A15 SLC6A17 SLC6A8 SLC7A11 SLC7A2 SLC7A4 SLC7A5 SLC7A8 SLCO5A1 SLF2 SMARCB1 SMC1A SMIM29 SMNDC1 SMPD1 SMYD3 SNAI2 SNAP29 SNCA SNRNP25 SNX1 SNX10 SNX12 SNX30 SNX4 SNX8 SNX9 SOAT1 SOCS6 SOD1 SORBS1 SORT1 SOS1 SOX10 SOX13 SOX4 SOX6 SPAG9 SPCS2 SPECC1 SPG21 SPNS1 SPP1 SPSB1 SPTBN1 SQLE SQSTM1 SRBD1 SRD5A3 SREBF2 SRP14 SRPK2 SRPX SRRD SRRM1 SRSF10 SS18L1 SSB SSH1 SSR1 SSR4 SSU72 ST13 ST3GAL4 ST3GAL5 ST3GAL6 ST6GAL1 ST6GALNAC1 ST6GALNAC2 ST7 ST8SIA1 STAG2 STAM STARD3NL STARD4 STARD7 STK32A STK38L STOM STRADB STX3 STX6 STX7 STXBP1 STXBP6 SWAP70 SYAP1 SYNE2 SYNGR1 SYNM SYT11 SYT14 SYTL2 TAB1 TAB3 TACR2 TAF11 TAF7L TANC1 TBC1D10A TBC1D14 TBC1D16 TBC1D20 TBC1D7 TBX2 TCEAL4 TCEAL9 TCF25 TCFL5 TCN2 TCTN3 TDRD3 TDRD7 TESK2 TET1 TEX9 TFAM TFAP2A TFCP2L1 TFIP11 TFPT TFRC THAP11 THAP7 THBS2 THEM4 THSD1 THSD7A TIGAR TIMM10 TIMM17A TIMM23 TIMM50 TIMM8B TIMP2 TKTL1 TLE1 TLE3 TLE6 TLNRD1 TM7SF3 TM9SF2 TMC6 TMCC2 TMED10 TMED3 TMEM126A TMEM147 TMEM14A TMEM150A TMEM164 TMEM17 TMEM181 TMEM192 TMEM204 TMEM219 TMEM229B TMEM268 TMEM33 TMEM38B TMEM50B TMEM51 TMEM63B TMEM64 TMEM87A TMEM97 TMEM98 TMOD2 TMTC1 TNFAIP3 TNFRSF14 TNRC6B TOB1 TOLLIP TOM1 TOP1MT TOR1AIP1 TP53 TPCN2 TPD52 TPPP TRAF3IP2 TRAF5 TRAK2 TRAP1 TRAPPC1 TRAPPC2L TRAPPC6A TRIB1 TRIB2 TRIM2 TRIM24 TRIM33 TRIM63 TRIP11 TRMU TRPM1 TRPM7 TRPV2 TSC22D4 TSHZ1 TSN TSPAN12 TSPAN14 TSPAN3 TSPAN6 TSPAN9 TSPO TSR2 TTC3 TTC39A TTL TTLL4 TTYH2 TTYH3 TUBA1A TUBB2A TULP4 TXN2 TXNL1 TXNL4A TYR TYRP1 U2AF1 UAP1L1 UBAP2L UBB UBE2B UBE2D2 UBE2I UBE2J1 UBE2L3 UBE2O UBL3 UBR4 UCHL1 UCK1 UCP2 UGCG ULK3 ULK4 UNC50 UPF2 UPP1 UQCRC1 UQCRC2 UQCRFS1 UROS USF2 USP32 USP36 USP46 USP48 USP51 USP53 USP54 USP6NL USP8 UTP18 VAC14 VAMP2 VAPB VARS2 VAT1 VDAC1 VDAC2 VEGFB VEPH1 VLDLR VMA12 VPS13C VPS18 VPS26A VPS26C VPS35 VPS41 VPS4B VWA1 WASHC2C WASL WBP11 WDFY1 WDR81 WDR91 WDSUB1 WHRN WIPF3 WIPI1 WNK3 WNT4 WRNIP1 WSB1 XBP1 XPNPEP1 XPOT XRCC6 YBX1 YIPF4 YOD1 YPEL4 YTHDF2 YWHAZ ZBTB24 ZBTB41 ZC3H13 ZCCHC17 ZCCHC2 ZDHHC24 ZDHHC6 ZEB2 ZFAND5 ZFP90 ZFYVE16 ZFYVE21 ZFYVE27 ZMAT5 ZMYND11 ZNF24 ZNF267 ZNF292 ZNF362 ZNF449 ZNF462 ZNF503 ZNF593 ZNF620 ZNF689 ZNF704 ZNF706

Column: Table_1.xlsx-Regulons-IRF4
Genes (785): A2M ABCA5 ABCC2 ABCC5 ABCD1 ABHD2 ACSS1 ACYP2 ADAM10 ADAMTS9 ADCY2 ADIPOR2 AFF1 AGPAT1 AGPAT2 AGPAT3 AKAP13 ALDH1A1 ALDH2 ALG11 ALG5 ALG8 ALX1 AMMECR1 ANGPT2 ANGPTL2 ANKRD13D ANKRD44 ANO4 ANO5 AP1B1 AP1S2 APH1A ARHGAP32 ARHGAP6 ARHGEF11 ARL8A ARMCX2 ARMCX6 ARSB ARSI ARVCF ASAH1 ASRGL1 ATG14 ATM ATMIN ATOX1 ATP10A ATP10B ATP1A1 ATP5F1E ATP5MC2 ATP5MC3 ATP6V0A1 ATP6V0D2 ATP6V1A ATP6V1B2 ATP7A ATP8B2 ATP9B AUTS2 AVPI1 B3GALNT1 B3GNT2 BACE2 BAK1 BAMBI BATF BCAN BCAS1 BCL2A1 BCL9 BCOR BEAN1 BHLHE41 BMI1 BPGM BPHL BSDC1 C11orf24 C11orf96 C19orf12 C1orf21 C2orf76 CA14 CA5B CA8 CABLES1 CACNA1A CAMK1D CAMTA1 CANX CAPN3 CARD14 CARMIL1 CASK CBFA2T2 CBFB CBL CBX4 CCDC3 CCND1 CCS CD200 CD276 CD36 CD40 CD63 CD9 CDC42SE1 CDK5R1 CDKAL1 CDKN1C CDKN2A CDYL CELF2 CELSR1 CELSR2 CERK CES1 CGN CHD7 CHKA CHL1 CHRNA5 CHST10 CHST11 CHST2 CILK1 CLASP1 CLCN3 CLCN5 CLSTN1 CLYBL CNNM3 CNP CNST CNTN1 COBL COL7A1 COL9A3 COPS7A CORO7 COX5A COX7A2L CPA2 CPE CPEB1 CPM CPN1 CPT1A CRABP1 CRYGS CTBP2 CTCFL CTNNB1 CTSB CTSK CTTNBP2 CUTA CXXC5 CYB5R1 CYTH1 CYTL1 DAAM2 DAB2 DAPK1 DAZAP2 DBI DBNDD1 DCAF4 DCT DDT DDX3X DENND2B DENND2D DGAT2 DHRS11 DICER1 DIP2C DIPK1A DIPK1C DLX5 DLX6 DMKN DMXL1 DNAJC3 DNMT3A DPP3 DSP DSTYK DTNBP1 DUSP10 DUSP22 DYNC1I1 EDNRB EEIG1 EFCAB5 EGLN3 EGR1 EIF4ENIF1 ELF2 ELP3 ENOX1 ENTHD1 ENTREP1 EPB41L3 EPB41L5 EPDR1 ERBB3 ERC1 ERG28 ERGIC3 ESRP1 ESS2 EYA3 FAM124A FAM168A FAM20A FAM43A FAM53B FAM81A FAM91A1 FBLN1 FBXO7 FBXO9 FCER1G FCGR2B FCMR FCRLA FDXR FGF9 FHDC1 FHIT FLCN FMN1 FNIP2 FOS FOXD3 FOXF2 FOXO1 FRK FRMD4B FURIN FXYD3 FXYD6 FYCO1 FYN FZD3 GAB1 GALM GALNT3 GAS1 GATA4 GATAD2B GET1 GFOD2 GIPC3 GJB1 GLDC GLUL GNA13 GNAL GNB4 GOLGA7B GOLGA8B GPM6A GPM6B GPNMB GPR137B GPR155 GPR19 GPX7 GRAMD4 GREB1 GRN GSTM4 GTF2A2 HACD1 HADHA HADHB HELZ HERC2 HERC5 HEXA HIP1R HK2 HLX HMCN1 HMG20B HMGCR HMGCS1 HNRNPAB HOMER2 HSPA12A HSPB8 HTATSF1 HTRA1 HYCC2 ID2 ID3 ID4 IDH2 IFFO2 IFT27 IGF1 IGSF11 IGSF3 IGSF8 IL12RB2 IL16 IL17D IL1R2 ILRUN IMPA2 INPP4B IPO13 IPO8 IRF4 IRX6 ISYNA1 ITGA9 ITPK1 ITPKB IVNS1ABP JARID2 JAZF1 KANK1 KAT2B KCNJ12 KCTD20 KDM2A KDM3A KDM4B KDR KIAA0232 KIAA1191 KIFC3 KLHL21 KLHL35 KRAS KREMEN1 KRT27 LAMA1 LARGE1 LCLAT1 LCP2 LDLRAD3 LDLRAP1 LGALS3 LGMN LHX6 LIMK2 LINGO1 LINS1 LIPA LMAN2 LMBR1L LMBRD1 LPAR3 LPCAT2 LPIN3 LRMDA LRP3 LRRC28 LRRC4 LSG1 LYPD1 LYST MACROD2 MAF MAFF MAGED2 MAGT1 MAP2K6 MAP3K1 MAP4K3 MAP7D2 MAPK1 MAPK10 MAPT MARCKSL1 MBNL3 MBOAT1 MBP MC1R MCAM MCC MCF2 MCOLN3 MECR MED1 MED14 MEF2C MEGF9 MERTK METTL9 MFGE8 MGAT4A MICAL1 MID1IP1 MID2 MINDY2 MITF MLANA MLXIP MMP14 MMP15 MOCS1 MOCS3 MOSPD2 MPHOSPH8 MPPED2 MPZ MRAS MRPS21 MS4A7 MSC MTF1 MTMR4 MTUS1 MUL1 MXI1 MYC MYH10 MYLIP MYO10 MYO16 MYO5A NAA15 NAGLU NAP1L5 NAPA NAPRT NAV2 NCALD NCK2 NCKAP5 NCOA5 NDE1 NDN NDRG2 NEDD9 NFATC2 NFATC3 NFKBIE NHSL1 NINL NKAIN1 NLGN1 NLK NNT NOAZFP NPC2 NPL NR4A3 NR6A1 NRCAM NRP2 NUDT4 OAT OCA2 OLFM1 OLFML2B OSBPL1A OSBPL8 OSBPL9 OTUD7B PACSIN2 PAG1 PAK3 PAQR8 PARD6G PAX3 PCGF5 PDCD4 PDE4DIP PDE9A PDXDC1 PDZRN3 PEAK1 PELI2 PER3 PFKFB2 PGM1 PGM2L1 PHACTR1 PHETA2 PHLDA3 PIK3C2B PIK3R1 PIK3R3 PINX1 PJA1 PLA1A PLAAT3 PLEKHA5 PLEKHH1 PLEKHO2 PLP1 PLXNA1 PLXNA2 PLXNC1 PNPLA3 POLDIP3 POLRMT POMP POPDC1 POR POTEC PPARGC1A PPFIA1 PPFIBP2 PPM1H PPM1K PPP1CA PPP1R3B PPP2R5A PPT2 PRDM2 PRDX4 PREX1 PRKAR1A PRKCB PRKCZ PRMT2IP PRPF39 PRRC1 PRRG1 PSKH1 PSMA7 PSMB4 PTGR3 PTPDC1 PTPN9 PTPRS PWWP2B PXK PYCARD QKI QPCT QPRT RAB27A RAB32 RAB38 RAB5B RAB9A RAP1GAP RASGRF1 RBM11 RBM38 RBPMS2 RC3H1 RCAN3 RCC2 RCE1 RCOR1 RDH13 RELT RERE REV1 RGS1 RGS10 RHEBL1 RHOBTB1 RHOBTB2 RHOQ RIMKLB RIMOC1 RIPK4 RLBP1 RNASEL RNF115 RNF144B RNF157 RNF24 ROPN1B RPH3A RPRD1A RPS27L RPS6KA2 RPS6KA5 RRAGC RRAGD RRBP1 RREB1 RTF1 RTP4 RUNX3 RXRG SAMD5 SAP30 SASH1 SAT1 SCARB2 SCML4 SCPEP1 SDC3 SEC11C SELENOW SEMA5A SEMA6A SEMA6D SERF2 SERINC5 SERPINI1 SESN1 SGCD SGK1 SGK3 SGSM3 SHC4 SHF SHROOM4 SIK1 SIK3 SIPA1L2 SIRPA SKIC3 SLAIN1 SLAMF7 SLC12A2 SLC12A5 SLC12A7 SLC16A10 SLC1A4 SLC23A2 SLC24A5 SLC25A23 SLC25A4 SLC25A43 SLC25A44 SLC2A11 SLC30A10 SLC30A9 SLC39A6 SLC4A4 SLC7A2 SLC7A5 SLC7A6OS SLCO3A1 SMARCB1 SNAI2 SNCA SNN SNRK SNRNP48 SNX10 SNX12 SNX30 SNX4 SOBP SORT1 SOX10 SOX13 SOX2 SOX4 SPAG9 SPECC1L SPSB1 SQLE SRPX ST3GAL4 ST3GAL6 ST6GALNAC2 STK32A STON1 STX7 STXBP1 STXBP5 STXBP6 SYNE2 SYNGR1 SYP SYT11 TAB3 TAFA5 TAMALIN TBC1D7 TBCA TBX2 TCEA2 TCF25 TCF7L1 TCHH TDRD7 TET1 TFAP2A TFCP2L1 TFEB THAP11 TIMP2 TKTL1 TLE3 TLE6 TM7SF3 TMCC2 TMED10 TMEM117 TMEM164 TMEM184B TMEM219 TMEM50B TMEM51 TMEM87A TMEM94 TMEM98 TMTC2 TNFSF12 TNRC6B TNS1 TOB1 TOLLIP TOMM22 TOP6BL TPCN2 TPD52 TPPP TRAF3IP2 TRIB1 TRIB2 TRIM2 TRPM1 TRPM3 TSC22D3 TSHZ1 TSPAN7 TSPO TTC39A TTLL12 TTYH2 TUBB2A TULP4 TYR UBB UBE2L3 UBE2O UBE2QL1 UBL3 ULK4 UNC119 UQCR10 USF2 USP27X USP44 USP9X VANGL2 VEPH1 VPS35 VPS37B VPS41 VWA1 VWA5A VXN WARS1 WDFY1 WDR81 WDR91 WDTC1 WHRN WIPI1 WNK1 WNK2 WNK3 WSB2 XYLB YTHDC2 YTHDF1 YWHAZ ZC3H12C ZDHHC14 ZEB2 ZHX1 ZMAT5 ZMPSTE24 ZNF222 ZNF235 ZNF24 ZNF362 ZNF503 ZNF652 ZNF704 ZNF706 ZNG1F
